Source: Rummagene, which extracts columns of genes from supplementary tables. Genes are given as human symbols even where the study used another organism, and not in the table's order.

Genes (739): IGFBP1, KAT2A, HOXA5, MAP4K4, IL27, NEDD4, CAMK2N2, MEIS1, RPS6KA5, DDX5, CAV1, IFNA2, NF2, FASN, MDGA2, F10, RNF31, TRIM24, SLC2A4, SYVN1, FOXP3, EIF2AK4, F3, RRP1B, POU4F1, ASCL1, SOX11, NR0B1, TCF7L2, SMARCA2, IL15, MMP3, MAPK8, ACACA, NTRK2, FAM3B, FGF8, RCAN1, RORA, HDAC7, PPARG, MAPK14, EP400, HRAS, TASP1, GNRH1, UXT, EFNA5, TFF2, BRD4, ERCC4, HNF1B, PIK3R1, NMNAT1, GCK, TGFB1, PAX8, TWIST1, MLX, ADORA2A, RPS6KB1, TEAD2, SP1, CREB3L1, DCN, MCM7, APP, NEU3, BCL2, ACKR3, CCR1, ETV4, CDH11, FAS, LEP, ADRA1A, MYD88, OSM, GLI1, HTT, INS, CREB1, ROR1, GSTP1, AIMP2, ERCC1, NR3C2, TAF4B, RAC1, C5AR1, AHR, SGPP2, ERBB4, MYOD1, RUNX1, KDM8, PAX9, MYC, ZMPSTE24, PIK3CA, FAF1, ARRB2, MPZ, AVP, SIN3B, HNRNPK, C5, MMP9, FOXA2, BACH1, BNIP3L, COMMD1, F2R, HIF1AN, SPARC, TLR6, ZEB2, CEBPB, GNB3, CXCL12, WT1, PPARD, SFRP1, CDKN2B, PGR, RABL6, CHUK, MAP2K1, PSEN1, SMAD6, HOXC6, SAFB, IL6, CD28, HMGA2, RETN, BAG1, NRG1, IGFBP2, SNAI2, STAT3, ESR2, NCOA2, CD38, ERN1, PELP1, PRKCE, PTHLH, FGF4, ID2, JUND, GTF2H4, IDO1, FGFR1, RBX1, HIC1, MC1R, ZEB1, YBX3, ATF2, ABCB4, COLQ, SCD, FOXO3, LYN, KDR, IL17A, SOX3, HGF, NRIP1, MET, SYK, PAX7, THRB, ELAVL1, NFKBIA, EGFR, S100A12, TMSB4X, IGFBP5, LPAR1, DGCR8, SPRY2, NELFB, GSK3B, HR, GLIS2, FLCN, PPIG, IFNG, STAT4, MED1, SMO, ETV1, RORC, GPS2, TEAD4, CD44, NCOA4, VEGFD, PLCB1, IL10RA, CST5, COL4A3, BMP6, ARNT, EGR1, HDAC2, MYCL, AXIN1, TNFSF12, ECM1, AREG, RHOA, MYCN, SMARCE1, TBX2, PLAG1, CIITA, PCGF2, KDM5A, NPPA, PAF1, PDGFD, TNF, CHRNA7, PTEN, AKT1, PCM1, CYP2E1, UCP1, SFTPA1, RBL1, CCNE1, KRAS, PAX6, RAPGEF3, FOXA3, S100P, LYL1, NEDD9, FOXL2, FOXD3, PER2, MAPK1, IRF8, DTX1, TXNIP, PCDH11Y, SMAD1, THRA, ATG5, PLA2G5, FOSL2, DICER1, CDC42, F2, HOXA10, TAF4, IFNL1, SOX4, KDM3A, CDKN3, BMP7, RBL2, F7, GRIP1, EDN1, AGA, IL24, SMYD3, SIX1, LEPR, CRH, LIN28A, PTPN6, AR, UHRF2, ZBTB10, ADRA1B, EIF4G1, TFEB, PA2G4, OGA, GCG, RGS1, ERVW-1, TFAP4, FBXO32, HSP90AB1, IL10, SKP2, KRT8, FOS, CLEC11A, YY1, MCL1, TP73, EGR4, AIF1, HNF1A, NR6A1, CDK8, ANKRD17, STAT5A, NCOR1, YWHAB, CREM, TAF10, GNMT, BRAF, SP3, SERPINC1, EFNA3, SEL1L, RAB1B, LAMA2, CBX4, NFKB1, VCAN, YBX1, RB1CC1, PIK3CD, TGFBR1, GPI, PDE3A, HMGA1, PLCL2, FOSB, IL5, COL1A1, CDK12, RCE1, ACTL6A, NCOA3, EZR, PIM1, PLAU, PTH, NFE2L2, PAX3, ERBB2, LRP6, CTR9, TBK1, EIF2AK3, PNPLA8, HOXC11, NLRP12, BDNF, DLL1, SUPT5H, TOB1, LMNA, ID1, PTGS2, REN, IGF1R, GH1, EPAS1, ICMT, MACROH2A1, CARM1, E2F2, TGFA, PTGER2, BMI1, SRSF3, GATA6, IL2, LOXL2, FGF10, SMARCA4, PARP1, ELK4, TRAF6, POU2F1, MEN1, TMPO, GPR132, DVL2, E2F6, ALOX15B, HNRNPAB, TNFSF11, MECOM, RICTOR, PDX1, STAG1, ELF4, SAFB2, FGFR2, SP100, IL7, NGFR, SCARB1, EIF2S1, CDKN1B, FOXM1, THBS4, NR4A1, PLK1, NRG2, SPHK1, TP63, MSTN, POU2F2, CDKN1A, CFTR, SOX2, FOXC2, PPARA, NEUROG1, BAG6, CCND2, NMU, CUL4B, ALB, SRF, MAPK11, RELA, PRL, APLN, PTPRR, CITED2, IHH, SART1, CLOCK, STAT5B, NKX2-1, CDKN1C, CDK4, NKX6-1, TP53, INHA, CHADL, LAMTOR5, HIF1A, TCF7, TRAP1, ATF1, BTNL2, TNFRSF1A, ABCC1, MITF, SCX, EPHB6, FOLR1, ESR1, CINP, RUVBL2, FOXC1, YAP1, FOXO1, S100A8, IRS1, RARA, PRKAG3, EPCAM, HESX1, SHH, NR5A1, ALDH2, MMP2, KDM5B, WNT1, PPARGC1A, NGF, ADRA1D, DKK1, INSR, ACOX1, HDAC6, CYP1B1, TLR3, PLA2G10, MAP3K1, IL6R, LAMC1, DACH1, STMN1, SRC, KCNE3, HNRNPA2B1, TLX1, TMBIM6, MLXIPL, EP300, TCF3, HDAC1, TRIB3, IGF2, RARB, NRAS, SNAI1, SCUBE3, SRSF2, EHF, LGALS1, EGF, IL9, NCK1, TSPO, WNT3A, PNPLA2, ZBED6, CCND1, IL1B, PLCL1, CTNNB1, SMAD5, TIMP3, RTN4, BAG3, EPHB1, STK11, DUSP1, VEGFA, CDKN2A, PPP2CA, TCF4, LHX1, PRKCI, WDR5, TNFSF8, FGF7, MTOR, CHRM1, OSBPL8, TBXA2R, PRKG1, PLIN5, DNMT3B, NUPR1, ERBB3, MEF2D, HSPA9, TFAP2C, MAPT, ASF1A, RXRA, ZBTB17, ZNF217, APOE, PHLPP1, NDUFA13, CDK2, FGF1, NANOG, KEAP1, MYF6, PER1, ANGPT2, GNE, BRD2, RASSF1, PDPK1, TAL1, IFNAR2, BRCA1, LTBP1, LIN9, E2F1, RASSF3, SIX5, CSF2, PTGER1, MSX2, IL4, SBDS, MYCBP, BHLHA15, ESRRG, GDF9, DYRK1A, SHANK3, MAX, RNF111, PPRC1, TRH, SKIL, KRIT1, ZFP36, HSP90AA1, PRNP, CHEK1, NKX3-1, SMARCB1, BMAL1, REL, ESRRB, ST8SIA1, MAP3K3, GDNF, ORMDL3, TREM1, DDX17, WWOX, MAPK3, RB1, NEUROG3, AURKB, ADCYAP1, SMPD1, DUSP5, TRPV2, MUC4, CRP, MYBL2, GPD1, TF, FOXA1, PML, IGF2R, DPY30, ATM, PNN, E2F3, ELK1, GRHL2, SP7, CRKL, ACE, TFDP1, COPS8, ABCB7, APAF1, KLF9, PKM, NR3C1, RARG, DCAF1, FGF2, SPTLC2, PRLR, COP1, CEBPA, TRIM29, AIFM1, ISL1, TOPBP1, IGF1, PITX2, SFTPC, MAP2K5, IRF4, SGK1, NCR2, SIRT1, FTH1, XBP1, VHL, NFIL3, E2F4, CNR1, PIK3CG, RET, ARHGDIG, TNFRSF1B, ERBIN, CAT, PRDX2, TRRAP, TERT, NFYA, CNOT7, DDIT3, KMT2D, CAPN3, NEK6, CREBBP, LIPE, PRKCD, MYB, PHF8, ABL1, SET, IDH1, SOX9, CCN2, CYB5R4, PPID, ATN1, IFNA4, SMAD7, ATR, YWHAZ, FMR1, GNA12, LEF1, NQO2, MYOC, MBTD1, RAF1, CYP19A1, EIF4E, SLC25A13, ADCY5, LTF, PPIF, BMP4, LONP1, SPP1, WWTR1, GAST, GREM1, LMNB1, POU5F1, MAFF, S100A9, PRKAA2, CCN5, NFATC1, PRMT1, EIF2AK2, NOTCH1, CCNK, KLF15, E2F5, CDH1, AGTR1, GDF2, PPP1R15A, ESRRA, RNF187, FCGR2A, HSPA5, CBX5, STUB1, AGT, NOD1, DAG1, NLRP3, JUN, ATF4, CREB3, GATA1, UACA, CCNA2
Column: oncotarget-09-18053-s002.xlsx-Supp_Table_9-Supplementary_Table_9_MCF7_2HF_vs_Control__Upstream_Analyses
Caption: genes following 2HF treatment in MCF10A, MCF7, MDA-MB-231 and SKBR3 cells are provided in **Supplementary Tables 3**

Genes (1290): VTN, HNRNPK, HSPA5, IL2RB, TPSG1, EPHB1, FBXW7, CTBP2, THRB, PROC, IL2, HIC1, ONECUT2, AIMP1, TGFB2, CDK5, FABP4, IL17A, LRP1, PLAU, NUCB2, PTGER2, CRYAB, HTATIP2, SKP2, EPHX2, IMPACT, FURIN, NT5E, IRF7, RGS1, E2F7, BCL2, GFAP, IL36A, IGF2BP2, CYLD, MAP2K5, TLR5, EGLN1, PTGER1, CALCA, ACOX1, RHOA, JUND, EDN3, SERPIND1, MIF, SEL1L, PIM2, NR3C1, FAM3B, TAB1, ANKRD42, NGF, SLC37A4, PSMB10, HOXA13, NPAS4, TUBB1, MNT, CREBBP, BCL11B, PKP2, EBF2, NAB2, TNFRSF13C, CX3CL1, PPARA, ENG, SLC25A13, CYP2J2, FBXO32, SFTPD, NTRK2, PRL, EIF2AK2, BPIFA1, GIP, KMT2D, CD38, EIF2AK3, GSTP1, SOCS1, ANGPT2, ITGAV, PLP1, GRHL2, BMP10, PELI1, MAPK7, RPS6KA4, LTB4R, MYB, EIF2S1, SMAD7, PROK1, NRXN1, CSF2, MAPK14, SLC13A1, MAPK8, NR4A1, INHA, TGFBR2, IL11, IRF3, TIMP1, FOXL2, IGF1R, CNGB3, LDLR, CHADL, FANCC, ZBTB16, XBP1, HAO1, HBEGF, FGFR3, COL6A1, KAT2A, CHRD, WNT5A, WLS, OSCAR, PLCE1, CRIP2, KLF2, FOXC2, FHIT, IL2RA, LTB, IRF8, SAMSN1, THBS1, CXCL2, CSF1, EGR3, ADRA1A, BRCA1, ZBTB20, NFYA, NFATC1, IL17F, PIWIL4, IL10, NOS3, EIF2AK4, DCAF1, TCF7, PCDH11Y, BMP7, RLN2, ETV3, GNA14, TGFB1I1, PTGER3, CHUK, UBE3A, MEF2C, ATG7, EPHB6, UCP1, GPR32, SMARCA4, PRSS8, KLF15, IKBKG, TGM2, EFNA3, FADD, GNA12, S100A12, IL22, NCEH1, HMGA1, CCL5, TBXA2R, AGR2, CXCR4, RPSA, PIKFYVE, DYRK1A, NRAS, RHO, SFTPC, TGFB3, NDRG1, LPAR1, ADA, ALDH1A1, CD40, IL17RA, BATF2, NR1H3, RPS6KA3, MAPK15, GDF2, IDH1, TGFB1, CST3, BMPR2, GABPA, CAMP, SOX4, CSK, MARCO, TAF4, HNRNPA2B1, MAPK8IP1, VIM, CCN2, GNAQ, CDCA7L, PRMT1, MAPT, COL17A1, NAMPT, TIRAP, TRADD, TLR7, ACOT13, HTT, CBX7, RETNLB, AIP, IRAK2, PILRA, NCOA3, TRPV1, DUSP5, ING1, PTAFR, GSK3B, ITGAM, NPY1R, ELF3, CTSV, TRPV4, CSF1R, IGF2, CALR, GFPT1, F2RL1, GADD45A, SPP1, TMEM9B, FGF8, DPY30, EDEM1, ING2, KLKB1, KDM1A, SMAD4, IL17C, DDX17, LRP8, SNCA, ATF3, ITCH, FFAR4, AFAP1L2, GNA15, WWTR1, CLOCK, FPR2, SELENOS, CEBPB, WFS1, EPHB4, EPO, SCD, PDCD4, KEAP1, INS, LILRB4, HNRNPU, POU2F2, MAP2K6, EDN1, YWHAZ, SPINT1, IKBKB, PTPRA, SIGIRR, SPRY2, MYBL2, IL24, TLR9, SRF, PLCG2, MACROH2A1, CDK8, SHH, OXT, ADGRG3, BCL2L11, MAVS, NEK6, PF4, TNF, DSP, HMGB1, ZNF106, FYN, CYP1B1, RAC1, VAV2, MAFF, PLA2G2F, MXI1, VANGL2, IFNA2, GHR, MAP3K14, JUNB, NFKBIA, PPIG, SOX3, P2RY1, DYSF, MIA, PPP2CA, HIF1A, IL2RG, ERN1, NR1D1, IL11RA, CD28, PLCL2, TFEB, ERBB3, PDE3B, CYP19A1, CFLAR, EZR, SOD3, NEUROG1, BACH1, BAG4, MDM2, IL1RN, AZGP1, RELB, IFNA4, BGN, FH, HSP90AA1, S1PR2, MFN2, PRKD2, NOTCH1, LSP1, HSPB8, ADORA3, ABCA1, HDAC3, STAT2, ZNF536, CYB5R4, ORMDL3, HIF1AN, CTSC, HTRA1, CREB3L1, TRPM2, BHLHE40, MAPK11, COLQ, VAV1, LRP6, LONP1, PARP9, PTEN, MECOM, DHPS, AGTRAP, HOXB13, IGFBP2, PRKACB, APC, ERG, PSEN1, BRAF, HOXC8, HMGA2, AFF1, MCAM, SND1, ITGAX, RUNX2, LIPE, ARNT, NOS2, E2F1, CBX5, GPS2, TLR1, SREBF2, ADRB3, ERBB4, ARHGDIG, CRTC3, CD47, RXRA, ELN, AQP5, BHLHA15, CIP2A, KCNQ1, CR1L, CDH4, EHF, RBM14, CITED2, SH2B2, IL32, CD99, STAT5B, RELA, RETSAT, PLIN5, JAG1, CDK7, NCK1, PTGER4, IL31, FTH1, STAT5A, BCL10, TDG, MAPKAPK2, STAT3, GH1, CD24, GLI2, OLR1, SPARC, TRAF6, DES, CBL, IHH, TNFSF13, SOD1, PTGS1, EIF3E, SPHK1, MET, NTF3, RRP1B, ADAR, FST, CHRNA7, ATF4, SCAP, SLN, FGF9, H6PD, GALP, IL9R, IL33, PDLIM2, TFAP4, TSC2, FABP5, NOS1, FAS, RARA, BMP2, CDC42, GDF9, IL13, CAPN3, THBD, DPPA2, TRIM54, RNASEH2A, CEBPD, ITGA3, ALDH2, ATF6B, YY1, COL4A3, SDCBP, LTBP4, MAP2K1, TSC22D1, PLCL1, NOTCH2, IL36RN, TNFRSF1B, TMBIM6, GNMT, NR3C2, IL12B, KRT17, PKIA, AQP4, MSTN, MAPK3, NUPR1, MED1, UTS2, IRF4, CNR1, GADD45GIP1, REL, ALDH1A2, CYP2E1, TDO2, USE1, EIF4G2, CDH1, BDNF, SYNJ2BP, BAG1, PPP1CA, SMAD1, CAV1, IFNAR1, PELI2, TCF7L2, MAX, PRNP, SGCA, STIM1, OGA, PDPK1, IGF1, CHRM3, TREM2, CD3E, CREB1, ZEB1, PRLH, MAPK1, TNFAIP2, SNAI1, RBP4, F10, EGR2, NMU, BLVRA, CDH11, BMP6, AQP11, SOX1, MEF2D, PRKCD, RTN4, CD14, ARRB2, ASH1L, RUVBL1, ZC3H14, ZMPSTE24, TRPA1, KDM5B, CARM1, MAF, CSF2RA, CHI3L1, FOXO1, TACR1, IL1R1, NEUROG3, KDR, GCLM, MSR1, ADAM17, TGIF1, ESRRA, GHRL, TNFRSF10B, DLK1, GPX4, STK40, EGLN3, CLEC7A, TFRC, SPDEF, TP53, SDC4, APOE, NOX1, E2F3, FOSL1, IGFBP7, PPARD, ZNF202, PPBP, PTX3, AR, SPI1, TFDP1, ACTN4, SAA1, TAL1, POU2F1, PA2G4, MTM1, CCND1, ZNF410, TBK1, BHLHE41, SCX, DAXX, CD40LG, MAFG, FOXA2, LIF, TBX1, SOCS3, PLA2G4A, TRRAP, NOD2, HGF, PPP2R5C, HDAC2, CXCL3, GPR37, TRAF2, TLR6, FLCN, KDM4C, CLDN6, XDH, TNFRSF12A, LTA, TRIB3, NTN1, NOG, IL15, NOTCH3, BCL3, OSBPL8, PHF8, BRD8, DDX5, IFNLR1, NPAS2, ELK3, CFB, BCL6, NR2F2, ACOT11, ZFP36, LGALS3, CREB3, REST, FGFR2, LY6E, TCF7L1, CCR4, ABCC9, NPC2, TCF4, HLX, DLL4, CES1, SIN3B, GRB2, CRTC1, NPC1, MYC, MUC1, MMP3, EFNA5, PRKCA, WDTC1, C9, PLAA, TREM1, IL18RAP, ARHGAP21, PPRC1, SLC2A1, TLR10, CPXM1, STAT4, BCKDHA, CBFB, ATG16L1, TP63, CXCR2, TCF3, CDKN2C, SIM1, HLF, PTGES3, ETS2, CXCL8, PTGS2, LPAR3, MAPK13, HOXB5, SOCS7, HDAC4, INSIG1, PTHLH, TPSD1, NOD1, PDX1, AHR, ADM, GATA3, RETN, MAPK10, ESR1, ITGB3, CXCR3, KRAS, CDX1, FOLR1, DNMT3B, HNRNPD, CHCHD2, CASP1, SYK, RB1, TLR8, ACVRL1, EGR1, MAPK12, S100A9, HOXC9, AREG, EP300, A2M, IFI16, GPR65, PTH, SMARCB1, AGTR1, WASHC1, LEF1, OGT, CRY1, ACTL6A, MAP3K8, PER2, ARG1, ETS1, MAP3K3, PRKAR2B, MAP3K5, IGFBP5, IL4R, OSM, LPAR2, TP73, HBB, SHC1, JAG2, RBL1, TNFSF11, RIPK2, NKX2-3, PTPN11, LAMA3, MAP3K1, IFNGR1, BRD2, LHX1, DMP1, SUV39H1, DAG1, PTGFR, ELK1, TLR3, TET1, TWIST1, EOMES, FBN1, FOSL2, NRG1, TXN, HES1, IRS2, ATM, EGF, TRAP1, YAP1, APP, SMAD6, TFAP2C, STAT6, RARB, KLF4, REN, APBB1, CDX2, GATA2, PTPRJ, SMAD2, PON1, EZH2, FFAR1, B3GNT2, DTX1, RHOB, ERC1, TRIM38, IDO1, MITF, ERN2, EGFR, TNFSF13B, OMG, ICAM1, ITGA1, ARHGEF11, EFNA4, DAZ2, PRRX1, DICER1, VIP, DBP, IFNG, SYVN1, FOXO3, LYPD6, SQSTM1, POLR2A, SIRT6, RBL2, UGDH, MAPK9, MAP2K2, MAP3K7, HOXC11, IFNL1, NMB, CLIC4, TRH, PRKCI, UCN, NCOR2, ELANE, IL1A, NR1I2, VDR, IL27, MYOD1, ITGB1, FKRP, MED26, PLK4, STAG1, AGT, CSTB, GAB2, CTNNB1, ID3, PRDM1, DCN, PGR, HDAC6, CDK9, PROX1, IL6, COL18A1, ESR2, ZMIZ1, ANXA2, PRKAG3, SMAD3, C5, NFKBIB, SRA1, MEF2A, PRCP, IRS1, NFIX, FN1, PGF, HOXB4, CCN1, LILRB3, IL18, RHOC, CTSB, CNTFR, ALOX12, NEUROD1, SMARCA2, SCARB1, ALB, SIN3A, EED, TNFRSF8, LAMC1, PTK2, ADORA2A, CASR, MAFK, IRF1, CDKN2A, SIRT1, LHCGR, TERT, RUVBL2, SAT1, BMP4, SRSF2, HSPH1, JMJD1C, CCL2, ABCB4, IFIH1, FCGR2A, SAFB, NCOA2, TLR2, IL7R, F2R, CDK2, PLA2G2A, ATF5, RASSF1, WNT1, S1PR3, RNASEL, CD69, PRKCE, BTNL2, TAF4B, FGF10, HABP2, WNT7B, ARHGEF25, MAP2K7, RGS19, ATF1, RAG2, CASP4, PKD1, SP3, SUMO2, JAK3, GRP, PIM3, BTK, BMPER, HSPD1, NKX2-5, FGF2, TBX2, TWIST2, E2F4, IL10RA, PIK3CA, MIB1, RANBP9, PLAUR, NCOA1, PPARG, SOD2, ARRB1, NGFR, SGK1, MEN1, FGFR4, PER1, LY96, FOXM1, SP1, HSF1, PAF1, PLA2G2D, FGF1, CRY2, SH3KBP1, ASCL1, GLI1, EGLN2, MTOR, NONO, E2F5, HSPG2, CTNNBIP1, C7, TRIM24, NRIP1, ADRB2, PRMT5, IL4, E2F2, ZFPM1, ECSIT, WNT3A, PARP1, C6, DNASE2, IKBKE, NFATC2, IRF9, CD163, ZMIZ2, ATF2, CXCL10, ST14, MMP9, ITGA2, OPRK1, TNFAIP8, GFI1, S100B, TET2, ADCYAP1, SOS1, PSMB9, DMD, EP400, TIPE2, RAPGEF3, TYK2, GNE, AQP1, TNFRSF1A, SOX11, PLG, CTBP1, IL37, DGCR8, MAP2K4, FOS, NR1I3, LUM, CEBPA, ATN1, SERPINA1, EFNA2, PML, PRKAA2, ADORA2B, PAX3, CDKN1A, SEMA5A, ZBED6, PTGIR, C1QA, PPP3CA, RPS6KA5, SELP, VHL, KNG1, KLF6, ITGB2, GLP1R, BRMS1, ATP8A2, LEPR, KCNE3, RORA, MEOX1, RUNX1, HRG, HMOX1, S100A6, HNF1B, SGPP2, ACKR2, C5AR1, PNPLA8, PRDM16, YBX1, SERPINE1, PDGFB, HSD11B1, GAS6, IL5, EPAS1, IL21, ITK, ERVW-1, CDKN1B, VCP, RGS2, IL9, RNF17, AMBP, AXIN1, GPD1, AKT1, RSPO3, ENTPD1, CNTF, DACH1, HIRA, VCAN, SFTPA2, PRKD1, PADI2, TENM1, BIRC3, CTR9, PRKAR1A, FOXA1, FOXP1, IPMK, NCK2, HRH3, NRF1, AGER, GATA1, PTP4A3, TXNIP, RNF111, CX3CR1, C3, S100A8, ETV6, ABCG1, HRAS, HNF4A, F2, CEBPG, TRPC1, LGR4, MEOX2, PDCD1, TBP, SNAI2, DUSP1, MAP2K3, MSC, PRKCB, APOA1, HDAC1, MTPN, IL16, TRAF3IP2, ANKH, NEDD9, KMT2A, CTSK, FCER1A, CREM, GATA4, SIX1, ING4, LBP, P2RY2, RBPJ, USF1, MEP1A, IRAK3, STAT1, THRA, GATA6, TRAF3, PTPN22, MAD1L1, STK11, RET, BNIP3L, PIK3R1, ALOX15, MVP, IRAK1, GMNN, TNFSF12, GNAI3, KLF1, SP100, MAP4K4, G0S2, ESRRG, IRAK4, CXCL12, RAF1, IFNB1, THRAP3, FCGR1A, TICAM1, ZNF300, LRRC8C, PLAT, HSPA9, YBX3, PLK2, F3, GHRHR, F7, CHD4, ARHGDIA, CSF3, SETD2, BMAL1, TNC, PLEKHM1, PRDX1, MAPKAPK3, NR5A2, POR, NR1H4, SERPINF1, ZNF382, CCND3, MUC2, GLI3, NFE2L2, ZNF217, BTG2, CRP, DDIT3, CETP, RCAN1, POU5F1, LRPAP1, DST, LEP, CD44, DDX25, PYCARD, TAC1, TANK, PTGES, GLRX, SOX2, KAT5, IL1B, PPP1R15A, SBDS, PSMB8, AVP, CCNE1, CEBPE, APLN, PRRX2, NLRC4, FGFR1, RIPK3, NFKB1, STRAP, BMX, E2F6, WT1, CYP2C8, FAT1, PPIF, SPTLC2, ETV4, SELPLG, GAST, INHBA, ID2, IGFBP3, RAPGEF1, SIAH2, SFTPA1, EFNA1, MAML1, MTTP, NKX2-1, DLL3, TBX5, CAT, ZIC3, NANOG, INSR, VEGFA, TLR4, MYOC, KDM3A, CORT, IL25, AGA, CCN5, TAF7L, TAS1R3, SKIL, SOCS6, GABPB1, ACE2, ELF4, CCR5, RARG, NTF4, JUN, OLIG2, PIK3CG, ZNF652, PLAGL1, MYD88, ADIPOQ, SRC, LCAT, PRKCZ
Column: oncotarget-09-18053-s002.xlsx-Supp_Table_10-Supplementary_Table_10_MDA-MB-231_2HF_vs_Control_Upstream_Analyses
Caption: genes following 2HF treatment in MCF10A, MCF7, MDA-MB-231 and SKBR3 cells are provided in **Supplementary Tables 3**

Genes (455): GPS2, ATM, EIF4E, IRF4, GNRH1, SIAH2, SET, TASP1, H1-6, CHRM1, RAPGEF3, ERBB3, RIPK1, FOXA2, KDM1A, SFTPA1, NUBPL, TFAP2C, MIF, CEBPA, TRIM24, HSD17B4, ITGA2, UXT, C5AR1, CSF2, COL1A1, KDM8, LIN9, PHF1, ERN1, F2, GADD45A, ALOX15, HNF4A, MED30, SYK, NCOA3, BRD4, PAX7, CCNK, AIFM1, S100P, CDKN1A, KHDRBS1, GPAT3, IGFBP2, CARM1, F7, RET, DYSF, GPER1, EIF2AK3, PADI4, CYSLTR1, COPS8, PPARA, IL5, RBL1, NELFCD, ATF5, EIF4G1, RAP1GAP, FGF1, LATS2, KMT2D, CRK, COMMD1, EGFR, NRG1, ALOX12, MYC, APBB1, HOXC6, CSF3, CMKLR1, ESRRG, ABCB6, HSF2, CFLAR, GCK, MAPK1, RBM5, CTBP1, GCLM, BNIP3L, DNMT3B, NCK2, NUPR1, GNA15, SPRY2, SMAD4, SGK1, TAS1R3, SERPINC1, MAPK12, NFE2L2, APC, DYRK1A, GSTP1, CYP2E1, BRCA1, PGR, TNF, PDE3A, NKX2-5, WDR77, IL2RB, LMX1A, SPTLC2, SGPP2, IL1B, MNT, SP100, MAP4K4, E4F1, EDN1, PIAS2, PPP1R15A, ADIPOR1, HK2, FST, ZMIZ2, NELFB, TFF2, NFATC2, SCD, PRKN, TLR3, SIN3B, CDK2AP1, ERN2, TLX1, KLF4, SHANK3, NGF, CDC73, DDIT3, SKI, TSPYL5, MEF2D, BHLHA15, ZFHX3, EFNA4, TCF3, KDM4C, OTX2, GPR37, INSR, DMP1, KLF5, IGF1, AHR, NRF1, EBF1, SUZ12, ATF3, CAPNS1, ZEB2, FASN, TSC2, ELAVL1, CBX5, ZMPSTE24, EIF2AK2, PTGER2, CCN5, PAX6, IGF2R, GDF2, PPRC1, KRAS, PCM1, VGLL3, E2F2, SMARCB1, IFNAR2, IL11, KDM5A, CDKN1C, BRD2, NR4A1, KISS1, ELF4, DTX1, TAF4, ZEB1, IL1RN, MKNK1, ALDH1A2, TP53, KLKB1, EIF2AK4, PRKAG3, E2F7, STC1, CKS1B, NELFE, NFIL3, ST8SIA1, NLRP3, SH3BP2, PTK2, EPAS1, CELF1, AGO2, IGF2, CDC27, MAPK8, IGF1R, ATF7, PIK3R1, MUC1, CREM, CHRM3, RICTOR, RBL2, RARA, ATF4, ITCH, CALCA, EFNA1, ANKRD17, E2F4, INS, AGA, NGFR, PPP5C, TP73, OMA1, DPY30, TNFRSF9, PIK3CG, PSEN1, STUB1, F10, PITX2, HDAC1, ABCB7, ESR1, RUVBL1, GLI1, USF1, NFYA, CREB1, NR2E1, MAPT, NDUFA13, TLR9, SFRP1, TGFBR1, JAK1, S100A6, PLSCR1, HNF1A, FOLR1, NRIP1, MYOC, PRKCA, MCM7, EFNA3, TRAF3, RBFOX2, SOD1, TNFSF11, NRAS, HDAC2, MITF, DMTF1, IL27RA, SP1, TERT, CCND1, CAT, PNN, CDK4, SP3, MSX2, GHRH, IL6, MAPK10, VHL, BMP10, HIF1AN, FGF13, LMNB1, RPS6KA3, RHOC, CAV1, SLC2A4, RTN4, NCK1, PLCB1, RAG2, SMURF2, CUL4B, TMBIM6, CHD7, PRKCD, E2F3, COL18A1, TBX2, CCL5, ELF3, AURKB, ETS1, PTH, EP300, PDCD4, PAEP, HGF, EGF, C5, CIDEC, VAV3, UACA, EGR1, CNOT7, FOXM1, HIF1A, PAX8, PDX1, EP400, ISL1, SAFB, MED1, GNB2, PTGES, CHEK1, NR3C1, WNT3A, CCNE1, POLR3G, CD24, DKK1, ATP7B, SMOC2, NKX2-3, ESRRA, KDM3A, NFIX, CDCA7L, PTEN, FOXP3, YAP1, E2F8, SAFB2, STAT4, TREM1, RUVBL2, SBDS, DICER1, UHRF2, CD28, MTM1, PCYT1A, IL15, HSF1, IL10RA, TRIM28, TET1, TOB1, WDFY2, ZBTB17, PRMT1, FOXO4, FOXL2, SMARCA4, SYVN1, BMP6, NFKBIA, LONP1, NR4A3, CHUK, VEGFA, E2F1, CFTR, SPHK2, IL31, H4C16, RB1, TCL1A, SMURF1, OSM, KAT2A, SPP1, CDH11, E2F6, NCOR1, TSC22D3, ERBB2, YY1, SIN3A, EIF4EBP2, THRB, CDKN2A, IL22, CDK2, CRP, CDK1, SMAD1, IDO1, POU4F1, GATA1, PAX3, MDM2, NFATC1, NELFA, ACVR1C, CAPN3, FOXO1, JUN, TCF4, AGER, BCL2L12, TAL1, TFDP1, PPARG, MAX, GRHL2, MTF1, PTPRJ, IPMK, TGFB1, MMP3, FOXO3, RABL6, LIN28A, IL4, SRPK1, APOE, RPS6KA5, NUP107, CDH1, AR, PPARGC1A, ERBB4, BACH1, RRP1B, RLN2, DAXX, KDM5B, XBP1, CD40LG, EMD, FFAR1, FOXA1, AREG, ROCK1, APP, CBX4, SKP2, LTBP4, ACTL6A, ALDH2
Column: oncotarget-09-18053-s002.xlsx-Supp_Table_11-Supplementary_Table_11_SKBR3_2HF_vs_Control_Upstream_Analyses
Caption: genes following 2HF treatment in MCF10A, MCF7, MDA-MB-231 and SKBR3 cells are provided in **Supplementary Tables 3**

Paper: PMC5915057
